Paper: PMC13360121
Gene lists read by software from the paper's tables and supplementary files (Rummagene). Names were converted to human gene symbols, whatever the organism studied; row order is not kept.

Column: v1.xml--Primers; v2.xml--Primers
Genes (6): CXCL10 IL10 GAPDH HRH1 MRC1 CD163
